Paper: PMC2689432
Gene lists read by software from the paper's tables and supplementary files (Rummagene). Names were converted to human gene symbols, whatever the organism studied; row order is not kept.

Column: jbiol128.nxml--Gene_symbol
Caption: A small cluster of **1**  The 27 genes included in the two signaturesADMANGPTL4C14orf58DDIT4FABP5GALNDRG1NPPLOD1RRAGDSLC16A3UCHL1VEGFBUB1CCNB1CENPADC13DIAPH3MELKMYBL2ORC6LPKMYT1PRR11RACGAP1RFC4TK1UBE2S
Genes (26): FLVCR2, NDRG1, CCNB1, ADM, UCHL1, SLC16A3, RFC4, MELK, DIAPH3, CMC2, PRR11, VEGFA, DDIT4, ORC6, RACGAP1, GAL, BUB1, UBE2S, RRAGD, PLOD1, ANGPTL4, PKMYT1, CENPA, MYBL2, TK1, FABP5
